Paper: PMC11910234
Gene lists read by software from the paper's tables and supplementary files (Rummagene). Names were converted to human gene symbols, whatever the organism studied; row order is not kept.

Column: jci-135-183745-s078.pdf-0-ZNF638; jci-135-183745-s078.pdf-1-ZNF638
Genes (6): STAT1, IRF3, RIGI, GAPDH, MAVS, CD274

Column: jci-135-183745-s078.pdf-0-ZNF638_1; jci-135-183745-s078.pdf-1-ZNF638_1
Genes (7): GAPDH, TASOR, MAVS, RIGI, IRF3, STAT1, CD274

Column: jci-135-183745-s078.pdf-8-Target
Genes (5): CD274, MAVS, MPHOSPH8, TLR3, ZNF638

Column: jci-135-183745-s080.xlsx-Figure_4E-Unnamed_0
Genes (5): TASOR, CD274, MAVS, ZNF638, MPHOSPH8

Column: jci-135-183745-s080.xlsx-Figure_4F-Unnamed_0; jci-135-183745-s080.xlsx-Figure_S3A-Unnamed_0
Genes (9): IFIH1, MAVS, MPHOSPH8, TLR7, TRAF3, SETDB1, ZNF638, TBK1, PPHLN1

Column: jci-135-183745-s080.xlsx-Figure_8F-Unnamed_0
Genes (21): IL5, IL17A, CCL5, TREM1, IL10, IL2, CCL17, IL13, IL6, CCL1, TIMP1, IL27, IFNG, IL4, CXCL10, TNF, CXCL13, IL3, IL1RN, CXCL9, IL7

Column: jci-135-183745-s080.xlsx-Figure_S3A-Unnamed_11
Genes (7): TLR7, ZNF638, TBK1, IFIH1, MAVS, TRAF3, SETDB1
